Paper: PMC7986036
Source: Rummagene, which extracts columns of genes from supplementary tables. Genes are given as human symbols even where the study used another organism, and not in the table's order.

Column: mmr-23-05-12017.nxml--Gene
Caption: The forward and reverse sequences of the primers used for amplification are presented in **Table I**  Primer sequences used for reverse transcription-quantitative PCRIL-4IL-5IL-13IFN-γGATA3T-betRunx3GAPDH
Genes (6): GAPDH, GATA3, IL13, IL4, IL5, TBX21
